Paper: PMC7590276
Source: Rummagene, which extracts columns of genes from supplementary tables. Genes are given as human symbols even where the study used another organism, and not in the table's order.

Column: FSN3-8-5267.nxml--Cookie_formulation
Caption: All formulations were microbiologically evaluated, and results are presented in Table **6**  Microbiological analysis of the cookies formulated containing or not fats of PA and/or PI almondF1F2F3F4F5F6F7
Genes (5): ATP5PF, F2, F3, F5, F7
